Paper: PMC2474585
Source: Rummagene, which extracts columns of genes from supplementary tables. Genes are given as human symbols even where the study used another organism, and not in the table's order.

Column: 1471-2350-9-60.nxml--Gene_Symbol
Caption: several interesting candidate SNPs with nominal p-values < 0.01 for the incompatibility effect (Table **3**)  Genes in which a SNP has a p-value < 0.01 for the maternal-fetal incompatibility model in the pre-eclampsia datasetLTAIGF1RVWFCOL4A2IGF1IL2RA
Genes (6): COL4A2, IGF1, IGF1R, IL2RA, LTA, VWF
